Gene lists read by software from the paper's tables and supplementary files (Rummagene). Names were converted to human gene symbols, whatever the organism studied; row order is not kept.

Genes (12): PEMT, MTHFR, MAT1A, BHMT, MAT2A, ADA, ADK, AHCY, CBS, MTRR, GNMT, MTR
Column: ASJ-88-2016.nxml--Gene
Caption: were carried out according to the manufacturer's instructions. Primer sequences are shown in Table **3**  Selected genes and primers used in this studyβ‐ActinMAT1AMAT2ABHMTPEMTGNMTSAHHMTHFRMSRMSCBSADAADK

Paper: PMC5763413
